Gene lists read by software from the paper's tables and supplementary files (Rummagene). Names were converted to human gene symbols, whatever the organism studied; row order is not kept.

Genes (5): ODF2, KIF19, HTT, CEP89, PCM1
Column: WJN-7-65.nxml--Gene
Caption: 4 included genes encoded the centrosomal protein HTT (Huntingtin), the subdistal appendage of centriole ODF**2**  Description of the most common pathogenic variants identified in autosomal dominant polycystic kidney disease samplesPCM1KIF19CEP89HTTODF2

Paper: PMC5838416
